Source: Rummagene, which extracts columns of genes from supplementary tables. Genes are given as human symbols even where the study used another organism, and not in the table's order.

Genes (11): ICMT NOS2 PPARA SHMT1 ECE2 PNMT LPO METTL2A SLC3A1 GHRL PNPO
Column: v1.xml-Table_3-Marker

Genes (8): VHL THUMPD2 ALB TCN2 PEMT NTMT1 ADIPOQ MTHFR
Column: v1.xml-Table_3-CandidateGene

Paper: PMC2914470
